Paper: PMC11261970
Gene lists read by software from the paper's tables and supplementary files (Rummagene). Names were converted to human gene symbols, whatever the organism studied; row order is not kept.

Column: nihpp-2024.07.13.24310305v1.nxml-Table_2-Prioritized_eGene; media-1.xlsx-Table_S8-Unnamed_2
Genes (15): ARHGAP27, ARL17A, ARL17B, ATP11A, COPS6, CRHR1, DPP9, KANSL1, LRRC37A, LRRC37A2, MAPT, MUC5B, SPPL2C, TRIM4, ZKSCAN1

Column: media-1.xlsx-Table_S3-Unnamed_4
Genes (12): ARHGAP27, ARL17A, ARL17B, ATP11A, COPS6, DPP9, KANSL1, LRRC37A, LRRC37A2, MAPT, MUC5B, ZKSCAN1
